Paper: PMC9302896
Gene lists read by software from the paper's tables and supplementary files (Rummagene). Names were converted to human gene symbols, whatever the organism studied; row order is not kept.

Column: Table_2.xls-mRNA_upregulated_in_NPC-Gene_information
Caption: NPC and 2,458 mRNAs (1,677 up-regulated and 781 down-regulated in NPC), as shown in **Supplementary Table 2**  Upregulated and downregulated mRNA or lncRNAs  Click here for additional data file
Genes (1655): AAMP, AATF, ABCA3, ABCC1, ABCC4, ABCE1, ABHD11, ABHD12, ABL1, ABR, ABRACL, ACBD3, ACBD6, ACO2, ACOT13, ACOT7, ACP1, ACP5, ACTL6A, ACTN4, ACTR3B, ACTR3C, ADAM8, ADAMDEC1, ADAR, ADGRG1, ADI1, ADIPOR2, ADK, ADNP, ADNP2, ADPGK, ADRM1, ADSL, AEBP2, AEN, AFDN, AFF1, AFG3L2, AFMID, AGAP3, AGFG1, AGK, AGO3, AHCY, AIMP2, AJUBA, AK2, AKAP1, AKIRIN2, AKT1S1, ALDH2, ALDOA, AMBRA1, AMD1, ANAPC1, ANAPC10, ANAPC11, ANAPC7, ANK3, ANKLE2, ANKRD52, ANP32D, ANP32E, ANXA4, ANXA8L1, AP1S1, APEX1, APH1A, APOBEC3B, APOBEC3G, APOC1, APOE, APOL4, APOL6, ARF3, ARF5, ARHGAP23, ARHGEF19, ARID1B, ARIH1, ARL16, ARL5A, ARL5B, ARL6IP1, ARL6IP6, ARMC1, ARNT2, ARPC1A, ARPP19, ARV1, ASCC3, ASPSCR1, ATAD3B, ATF3, ATF5, ATF7, ATIC, ATL2, ATN1, ATOX1, ATP11C, ATP1B1, ATP23, ATP2A2, ATP2B4, ATP2C1, ATP5F1B, ATP5F1C, ATP5MC1, ATP5MC3, ATP5ME, ATP5MF, ATP5MK, ATP5PF, ATP6V1B2, ATP6V1C2, ATR, AURKA, AURKB, B3GALNT2, BACC1, BANF1, BARD1, BAZ1A, BAZ1B, BAZ2B, BCAT2, BCL11A, BCL2, BCL2A1, BCL7A, BCR, BEX3, BFAR, BID, BIRC2, BIRC3, BIRC5, BLVRA, BLZF1, BMAL2, BMPR1A, BOP1, BPNT2, BRCC3, BRD4, BRD8, BRI3BP, BRIX1, BRMS1, BROX, BSG, BST2, BTG1, BTG3, BUB1B, BUB3, BZW2, C11orf58, C17orf75, C18orf21, C1QA, C1QB, C1QBP, C1QC, C1QTNF1, C8orf76, CACNA2D1, CACYBP, CAD, CADM1, CALR, CALU, CAMKK2, CAMSAP1, CAMTA1, CANT1, CAPG, CAPN1, CASK, CASP3, CAV2, CBX3, CBX5, CCAR1, CCAR2, CCDC124, CCDC14, CCDC28B, CCDC47, CCDC59, CCL2, CCL20, CCL4, CCL5, CCNA2, CCNB1, CCNB1IP1, CCNC, CCND1, CCND2, CCNT1, CCT2, CCT3, CCT4, CCT6A, CCT7, CCT8, CCZ1, CD200, CD274, CD276, CD46, CD68, CD9, CDC20, CDC23, CDC27, CDC42EP4, CDC45, CDC50A, CDC73, CDCA8, CDK1, CDK18, CDK2AP1, CDK4, CDKN1A, CDKN3, CDT1, CEBPA, CEBPB, CELF1, CELSR1, CENPF, CENPH, CENPW, CEP135, CEP170, CEP350, CEP55, CERS6, CFL1, CFLAR, CGAS, CHAF1A, CHCHD3, CHD1, CHD4, CHD6, CHI3L1, CHIT1, CHTOP, CIAO2A, CIMAP1D, CKAP2, CKAP4, CKAP5, CKS1B, CKS2, CLASP1, CLDN1, CLDN12, CLDN4, CLDND1, CLEC2D, CLIP2, CLN6, CLNS1A, CMAS, CMC2, CMSS1, CNIH4, CNN3, CNOT12, CNOT2, CNOT9, CNP, CNPY2, COA1, COA3, COA6, COG2, COL18A1, COL4A1, COLGALT1, COMMD2, COMT, COPS2, COPS5, COPS8, COQ5, CORO1B, CORO1C, CORO2A, COX17, COX5B, COX6A1, COX6B1, COX6C, COX7A2, COX7B, COXFA4, CPSF4, CPSF6, CRCP, CRK, CRLS1, CROT, CSAG1, CSE1L, CSNK2A1, CSRP1, CST1, CST2, CSTA, CSTF2, CTLA4, CTNNBIP1, CTNND1, CTPS1, CTSC, CTSD, CTSL, CUL1, CWC22, CXADR, CXCL10, CXCL11, CXCL9, CYC1, CYCS, CYREN, DAB2IP, DAP3, DAPL1, DBI, DCAF13, DCAF6, DCAKD, DCBLD2, DCTD, DCTPP1, DCUN1D1, DCUN1D5, DDA1, DDB1, DDB2, DDR1, DDX1, DDX11, DDX21, DDX23, DDX39A, DDX47, DDX54, DDX55, DDX56, DDX60, DEK, DERA, DHCR7, DHX15, DHX36, DHX9, DIABLO, DIPK2A, DKC1, DLGAP4, DMD, DNA2, DNAAF5, DNAJB6, DNAJC19, DNAJC21, DNAJC9, DNM1L, DNMT3A, DNPEP, DOC2B, DPM1, DPP3, DPY19L4, DRAM1, DRG1, DSC2, DSC3, DSG2, DSN1, DSP, DST, DTX2, DTX3L, DUSP10, DUSP11, DUSP14, DUT, DYRK4, E2F5, E2F6, EBP, ECPAS, EDARADD, EEF1E1, EFHD2, EFNB1, EFR3A, EFS, EFTUD2, EGFR, EIF1, EIF1AX, EIF2AK2, EIF2B1, EIF2S2, EIF3B, EIF3E, EIF3I, EIF3J, EIF3M, EIF4A1, EIF4E, EIF4E2, EIF4G1, EIF4G2, EIF5A, EIF5B, ELAC1, ELAC2, ELAVL1, ELK1, ELOA, ELOC, EMC1, ENO1, ENOPH1, ENTR1, ENTREP3, ENY2, EPCAM, EPRS1, EPSTI1, ERAP2, ERF, ERLIN1, ESCO2, ESF1, ESRP1, ESRRA, ETF1, ETFA, ETV6, ETV7, EXOC7, EXOSC2, EXOSC4, EXOSC9, EXT1, F11R, FADD, FADS1, FAF1, FAM135A, FAM162A, FAM32A, FANCI, FANCL, FAR1, FARSA, FARSB, FAS, FASTKD1, FASTKD2, FAT1, FBXO21, FBXO22, FBXO28, FBXW5, FCGR2A, FCGR3A, FDFT1, FDPS, FERMT1, FGFR3, FH, FJX1, FKBP1A, FKBP3, FKBP4, FLAD1, FLNA, FMNL2, FMR1, FN1, FN3KRP, FNDC3B, FOSL2, FOXK2, FOXM1, FOXN1, FOXP3, FOXP4, FOXQ1, FOXRED2, FPR3, FSCN1, FTH1, FTHL17, FTSJ3, FURIN, FUS, FXR1, FXYD3, G6PD, GABPB1, GADD45A, GAL3ST4, GALNT2, GAPDH, GAR1, GART, GATC, GATD3, GBP1, GBP2, GBP3, GBP4, GBP5, GCH1, GFM1, GGCT, GGH, GINS2, GIPC1, GJA1, GJB3, GJB5, GLO1, GLOD4, GLRX3, GLTP, GNA15, GNL2, GNL3, GNLY, GNPAT, GNPDA1, GOLGB1, GOT2, GPD2, GPI, GPNMB, GPR107, GPR137B, GPX4, GRAMD1A, GRAMD4, GRB10, GRHL2, GRINA, GSAP, GSTO1, GSTP1, GTF2A2, GTF2H1, GTF2H2C_2, GTF2I, GTF3C3, GTF3C4, GTF3C6, GTPBP4, H1-3, H1-4, H1-5, H2AC11, H2AC12, H2AC13, H2AC14, H2AC15, H2AC16, H2AC17, H2AC19, H2AC20, H2AC21, H2AC4, H2AC6, H2AC7, H2AC8, H2AZ1, H2BC11, H2BC12, H2BC13, H2BC14, H2BC17, H2BC18, H2BC21, H2BC3, H2BC5, H2BC9, H3-3A, H3-3B, H3-4, H3C1, H3C10, H3C11, H3C12, H3C13, H3C15, H3C2, H3C3, H3C4, H3C6, H3C7, H3C8, H4C1, H4C12, H4C13, H4C15, H4C2, H4C3, H4C4, H4C6, H4C8, H4C9, HACD3, HADH, HAPLN3, HAT1, HAUS1, HAVCR2, HDAC2, HDGF, HDGFL3, HEATR1, HECTD4, HELLS, HELZ2, HERC2, HERC6, HIKESHI, HINT1, HIPK2, HIVEP1, HMGA1, HMGB2, HMGN2, HMGXB4, HNRNPA2B1, HNRNPA3, HNRNPAB, HNRNPD, HNRNPF, HNRNPH3, HNRNPL, HNRNPM, HNRNPU, HOMER3, HPRT1, HPS5, HSP90AB1, HSPA14, HSPA1B, HSPA4, HSPA9, HSPB1, HSPD1, HSPE1, HSPG2, HUWE1, HYLS1, HYPK, IARS1, IARS2, ICAM1, ICOSLG, ID2, IDE, IDH1, IDH2, IDO1, IER3IP1, IFI16, IFI27, IFI30, IFI44, IFI44L, IFI6, IFIH1, IFIT1, IFIT2, IFIT3, IFIT5, IFNG, IFNGR2, IGF1R, IGF2BP3, IGFBP3, IGSF3, IKBKE, IL15RA, IL21R, IL2RA, IL32, IL4I1, ILF2, ILF3, IMMT, IMP4, INIP, INPP1, INTS3, IPO7, IRF1, IRF6, ISG20L2, ISY1, ISYNA1, ITGAV, ITGB3BP, ITPA, ITPR3, IWS1, JMJD4, JPT1, JUP, KANSL1, KANSL2, KCNK1, KCTD1, KCTD3, KDELR2, KDM5B, KEAP1, KHDRBS1, KHSRP, KIAA1217, KIAA1671, KIF11, KIF20A, KIF22, KIFC1, KITLG, KLHDC7B, KLHL5, KNSTRN, KNTC1, KPNA2, KPNB1, KREMEN1, KRT13, KRT17, KRT5, KRT8, KRT83, KSR1, LAG3, LAMA3, LAMA5, LAMB1, LAMB3, LAMTOR3, LAP3, LAPTM4B, LARP4, LARP6, LARP7, LARS1, LBR, LDAF1, LDHA, LETM1, LGALS1, LGALS8, LGALS9, LGALS9C, LGR4, LHFPL2, LIMS1, LLPH, LMBR1, LMNA, LMNB2, LMO4, LPGAT1, LRIG3, LRPPRC, LRRC47, LSG1, LSM1, LSM12, LSM4, LSM5, LSM6, LTAP1, LTBP2, LTV1, LUC7L3, LY6E, LYAR, LYPD3, LYPLA1, MACO1, MACROH2A1, MAD2L1, MAD2L1BP, MAFB, MAL2, MALSU1, MANBAL, MANEA, MAPK1, MAPK6, MAPK8, MAPKAPK5, MAPRE1, MARCHF7, MARCKSL1, MASTL, MAT2A, MAZ, MCCC2, MCM2, MCM3, MCM4, MCM5, MCM6, MCM7, MCMBP, MCRS1, MDH1, MDH2, MDM2, MEA1, MED15, MED27, METAP1, METAP2, METTL2A, METTL5, MEX3D, MFSD12, MIMS2, MINK1, MIS18A, MKI67, MKKS, MLF2, MMADHC, MMD, MMP1, MMP11, MMP12, MOB4, MORF4L2, MOV10, MPHOSPH10, MPHOSPH9, MPST, MPZL1, MR1, MREG, MRM2, MRPL11, MRPL12, MRPL13, MRPL17, MRPL18, MRPL24, MRPL27, MRPL3, MRPL30, MRPL32, MRPL34, MRPL36, MRPL37, MRPL42, MRPL44, MRPL45, MRPL46, MRPL47, MRPL51, MRPL55, MRPL58, MRPL9, MRPS11, MRPS15, MRPS18C, MRPS21, MRPS22, MRPS23, MRPS26, MRPS28, MRPS30, MRPS33, MRPS34, MRPS35, MRPS5, MRPS7, MRRF, MSH2, MSH6, MSL1, MSMO1, MSR1, MT2A, MTCH2, MTERF3, MTF2, MTHFD1, MTHFD2, MTOR, MTPAP, MTRFR, MTX2, MX1, MYB, MYBPC1, MYC, MYL6B, MYNN, NAA50, NABP2, NAP1L1, NAP1L4, NARF, NARS1, NAV1, NAXE, NBN, NCAPD2, NCAPD3, NCBP1, NCK1, NCKAP1, NCLN, NCOR2, NDC80, NDE1, NDUFA12, NDUFA5, NDUFA6, NDUFA8, NDUFA9, NDUFAB1, NDUFB3, NDUFB4, NDUFB9, NDUFS1, NDUFS2, NDUFS5, NDUFS6, NDUFS8, NECTIN1, NECTIN2, NEDD1, NET1, NFE2L1, NFE2L3, NFKBIA, NHSL3, NIF3L1, NIFK, NINJ1, NIPSNAP1, NIPSNAP2, NIT2, NKIRAS2, NME1, NME2, NOB1, NOL8, NOP16, NOP56, NOP58, NOPCHAP1, NOTCH1, NOTCH3, NPL, NPM1, NPPC, NR2C2AP, NR2F6, NRAS, NSD3, NSL1, NSMCE2, NSRP1, NSUN2, NT5C3A, NT5DC1, NTPCR, NTRK2, NUAK1, NUCKS1, NUCLEOLIN, NUDT1, NUF2, NUFIP2, NUP155, NUP205, NUP42, NUP54, NUP58, NUP62, NUPR1, NXN, NXT2, OAS1, OAS2, OAS3, OASL, OCIAD2, OGFRL1, OLA1, OLFM1, ORC2, ORC4, ORC5, PA2G4, PACRGL, PAFAH1B3, PAICS, PAIP1, PANK3, PAPSS1, PARD3, PARP12, PARP14, PARP6, PARP9, PATL1, PAWR, PAXIP1, PBX1, PCLAF, PCNA, PCNX3, PDAP1, PDCD10, PDCD2L, PDCD5, PDCD7, PDCL, PDCL3, PDE6D, PDHA1, PDHX, PDIA6, PDS5A, PDXK, PDZD11, PDZD8, PERP, PEX13, PFDN2, PFDN4, PFKM, PFKP, PGAM1, PGAM5, PGD, PGK1, PGRMC1, PHB1, PHF14, PHGDH, PHIP, PHLDA3, PI4K2B, PIK3CB, PIKFYVE, PILRA, PIM3, PIP5K1A, PIP5K1C, PIR, PITPNB, PKDCC, PKM, PKN2, PKP1, PLA2G7, PLAU, PLAUR, PLD1, PLD3, PLEKHB2, PLEKHG3, PLEKHJ1, PLGRKT, PLK1, PLPP3, PLS3, PLSCR1, PLXNA1, PLXNA3, PLXNB2, PMAIP1, PML, PMS2, PNKD, PNPT1, PODXL, POLA2, POLD2, POLDIP2, POLE, POLR2D, POLR2F, POLR2H, POLR2K, POLR3H, PON2, POP7, PPA1, PPFIA1, PPIA, PPIAL4A, PPIF, PPP2R2A, PPP3R1, PPP4R2, PPP5C, PPRC1, PPTC7, PRC1, PRDX2, PRELID3B, PRKAG1, PRKAR1B, PRKDC, PRMT1, PRODH, PRPF40A, PRR12, PRRC2B, PRRC2C, PRRG4, PRSS8, PRXL2A, PSAP, PSAT1, PSMA1, PSMA2, PSMA3, PSMA4, PSMA5, PSMA6, PSMA7, PSMB1, PSMB2, PSMB3, PSMB4, PSMB6, PSMB7, PSMB9, PSMC2, PSMC3, PSMC4, PSMC5, PSMD1, PSMD11, PSMD12, PSMD13, PSMD14, PSMD2, PSMD4, PSMD9, PSME2, PSME3, PSME4, PSMG3, PSPC1, PTBP1, PTGES3, PTGFRN, PTK2, PTMA, PTP4A1, PTPN11, PTPN12, PTPN13, PTPRF, PTPRK, PTPRS, PTTG1, PUF60, PUM1, PURB, PYCARD, R3HDM1, RAB10, RAB11A, RAB21, RAB25, RAB27B, RAB40C, RAB5IF, RAB9A, RABGGTB, RAC1, RAD21, RAD23B, RAD51AP1, RAI14, RALBP1, RAMAC, RAN, RANBP1, RANBP9, RAPGEFL1, RARS1, RASSF4, RBBP8, RBBP9, RBFOX2, RBIS, RBM14-RBM4, RBM19, RBM27, RBM34, RBM42, RBM47, RBMS1, RBMX, RBMX2, RBPJ, RC3H2, RCC2, RCN1, RCN2, RCOR3, REEP4, RELB, REPIN1, RFC3, RFWD3, RFX5, RGS1, RGS12, RGS16, RHOT1, RIDA, RIPK2, RMI2, RNF145, RNF19A, RNF19B, RNF213, RNF7, RO60, ROBO1, RPA3, RPAIN, RPE, RPF2, RPL22L1, RPL26L1, RPL7L1, RPLP0, RPS19BP1, RPS24, RPS26, RPS27L, RPS6KA4, RRM2, RRP15, RRP1B, RSL1D1, RSRC1, RTCB, RTP4, RWDD2B, S100A11, S100A14, S100A2, SAMD1, SAMD4B, SAMD9L, SARNP, SCAF1, SCARB2, SCD5, SCLY, SCPEP1, SCYL2, SDAD1, SDC3, SDC4, SDE2, SDHB, SDS, SEC61A1, SECTM1, SEH1L, SEMA4B, SENP5, SEPHS1, SERBP1, SET, SF3B4, SF3B6, SFN, SFT2D2, SGK1, SGPP2, SH3BP1, SHMT2, SIKE1, SIMC1, SINHCAF, SKP2, SLAMF8, SLBP, SLC12A7, SLC1A5, SLC20A1, SLC25A3, SLC25A43, SLC25A44, SLC25A5, SLC2A1, SLC30A9, SLC31A2, SLC33A1, SLC35F2, SLC38A2, SLC39A1, SLC39A10, SLC3A2, SLC44A1, SLC5A6, SLC71A1, SLC71A2, SLC9A7, SLIRP, SMARCA4, SMARCAD1, SMARCE1, SMC1A, SMC2, SMC4, SMG5, SMG7, SMUG1, SNAP47, SNAPC5, SNAPIN, SND1, SNN, SNRNP40, SNRPA1, SNRPB, SNRPC, SNRPD1, SNRPD2, SNRPD3, SNRPE, SNRPF, SNRPG, SNX10, SNX27, SOCS1, SOD2, SORD, SOS1, SOX11, SOX2, SOX21, SOX4, SPAG5, SPATS2, SPIDR, SPIN1, SPINT1, SPINT2, SPPL2A, SPPL3, SPRTN, SQSTM1, SRD5A1, SRP9, SRPK1, SRRT, SRSF10, SRSF11, SRSF2, SRSF3, SRSF7, SSB, SSBP1, SSRP1, STAMBP, STAP2, STARD3NL, STARD7, STAT1, STAT2, STAT3, STAU1, STEAP3, STIP1, STK3, STMN1, STRAP, STX6, SUB1, SUCLG1, SUGP2, SUMO1, SUMO2, SURF2, SUSD4, SUV39H2, SUZ12, SYNCRIP, SYNPO2, SZRD1, TAB3, TACC3, TADA1, TAF13, TAF9, TAGLN2, TANK, TAOK1, TAP1, TAPBP, TARBP1, TARBP2, TARS1, TBC1D7, TBCA, TBCB, TBK1, TBPL1, TCAF1, TCEAL8, TCEAL9, TCERG1, TCF20, TCF3, TCP1, TDG, TEAD2, TET2, TFAM, TFDP1, TFG, TFRC, TGIF1, THAP4, THBS4, THOC3, TIA1, TIMM10, TIMM17A, TIMM23, TIMMDC1, TIPRL, TK1, TLCD3A, TLE1, TLR2, TM7SF3, TM9SF4, TMA16, TMED2, TMEM14A, TMEM184B, TMEM185B, TMEM237, TMEM69, TMPO, TMSB10, TMTC3, TNFAIP3, TNFRSF10B, TNFSF10, TNFSF13, TNRC18, TOB1, TOM1L1, TOMM40, TOMM5, TOP1, TOP2A, TOPBP1, TOR1AIP2, TOR3A, TP53, TP63, TPD52L2, TPGS2, TPI1, TPM1, TPR, TPX2, TRA2A, TRA2B, TRAF2, TRAF3IP2, TRAF4, TRAP1, TRIAP1, TRIB1, TRIM14, TRIM22, TRIM28, TRIM29, TRIP6, TRMT10C, TRNT1, TRUB2, TSFM, TSPAN14, TSPAN17, TSPO, TST, TTK, TTLL12, TTYH3, TUBA1A, TUBA1B, TUBA1C, TUBB, TVP23B, TWF1, TXLNA, TXN, TXNDC9, TXNL1, TXNL4A, TYK2, TYMP, TYMS, U2AF1, UBA2, UBAC1, UBAP2L, UBC, UBD, UBE2E3, UBE2J2, UBE2K, UBE2L3, UBE2L6, UBE2M, UBE2T, UBE2W, UBE2Z, UBE3A, UBE3C, UBFD1, UBXN4, UCHL3, UCHL5, UCK2, UFD1, UMPS, UNC119, UQCC1, UQCC3, UQCRC2, UQCRFS1, UQCRH, UQCRQ, USP1, USP18, USP22, USP31, USP37, USP39, USP42, USP5, UTP18, UTP6, UXS1, VAPB, VBP1, VCL, VDAC1, VDAC2, VEGFA, VEZT, VKORC1L1, VPS26A, VPS29, VPS37A, VPS54, VPS72, VRK1, VRK2, WARS1, WBP11, WDCP, WDFY1, WDR12, WDR45B, WDR77, WDR91, WNK2, WTAP, XAF1, XPO1, XPOT, XRCC4, XRCC5, XTBD1, YARS1, YARS2, YBX1, YBX3, YEATS4, YKT6, YRDC, YTHDF1, YWHAE, YWHAG, YWHAH, YWHAQ, YWHAZ, ZBED3, ZBTB33, ZBTB35, ZBTB7A, ZC3H11A, ZC3H15, ZC3H7B, ZCRB1, ZFAND1, ZFAND5, ZMIZ2, ZNF121, ZNF124, ZNF146, ZNF207, ZNF267, ZNF430, ZNF451, ZNF460, ZNF511, ZNF561, ZNF562, ZNF587, ZNF644, ZNF787, ZNF92, ZNFX1, ZNHIT3, ZNRF1, ZSWIM6, ZWILCH, ZWINT

Column: Table_2.xls-mRNA_downregulated_in_NPC-Gene_information
Caption: NPC and 2,458 mRNAs (1,677 up-regulated and 781 down-regulated in NPC), as shown in **Supplementary Table 2**  Upregulated and downregulated mRNA or lncRNAs  Click here for additional data file
Genes (765): ABCB8, ABCC8, ABCD4, ABCG5, ABHD14A, ABHD14B, ABI3BP, ABO, ABTB1, ACAP1, ACSM2B, ACTL7A, ADAMTSL1, ADARB2, ADGRG5, ADGRL2, ADH1A, ADH1C, ADH7, ADIRF, AFF3, AGR2, AGR3, AHNAK2, AK1, AKAP12, AKNA, AKR1C3, ALDH1A1, ALDH3B1, ALDH7A1, ALOX15, AMPH, AMT, AMY1C, ANG, ANGPT1, ANKRD44, ANO7, ANTXR2, ANXA2R, APBA1, APBB1, APBB1IP, APLNR, APOD, AQP10, AQP2, AQP3, ARHGAP15, ARHGAP17, ARHGAP4, ARHGAP40, ARHGAP9, ARHGEF15, ARLN, ARPC4-TTLL3, ART4, ASPG, ATM, ATP1B2, ATP7B, B3GNT7, B3GNT8, B9D1, BACE2, BAIAP3, BANK1, BBOF1, BBS9, BCAR3, BET1, BIN2, BLK, BMERB1, BMP10, BPIFB1, BTK, BTN2A1, C11orf71, C19orf33, C1R, C1S, C22orf15, C2orf66, C2orf81, C4orf17, C7, CA2, CACNG3, CACNG8, CALHM1, CALM1, CALML4, CAPS, CAPSL, CASP12, CASTOR1, CATSPER4, CAVIN3, CBX7, CCDC141, CCDC146, CCDC170, CCDC181, CCDC69, CCDC80, CCL14, CCL19, CCL21, CCN2, CCR7, CD163L1, CD19, CD1E, CD200R1, CD22, CD27, CD302, CD34, CD37, CD48, CD52, CD79B, CDA, CDHR3, CDKL1, CEACAM3, CEACAM6, CEACAM7, CELF5, CELF6, CEP85L, CETN2, CFAP119, CFAP141, CFAP161, CFAP276, CFH, CFHR3, CHN2, CHRNA1, CIMIP1, CLCN1, CLDN10, CLEC10A, CLEC17A, CLN3, CLU, CMA1, CNR2, CNTRL, COL14A1, CORO1A, CORO2B, COX7A1, CPA3, CPQ, CPXM1, CR1L, CR2, CRACDL, CRHR1, CRIP1, CRIP2, CRYAB, CRYBG2, CRYM, CSF1R, CST3, CST5, CSTL1, CT55, CTSF, CTSG, CXCL12, CXCL14, CXorf38, CXorf49, CYBRD1, CYFIP2, CYP21A2, CYP4B1, DAAM2, DCDC1, DCN, DCT, DDAH1, DDR2, DENND1C, DENND5B, DENND6B, DEXI, DGKD, DGKG, DHRS9, DIP2C, DNAH1, DNAH10, DNAI1, DNAI4, DNASE1L1, DNASE1L3, DNHD1, DOP1A, DPM3, DRC11, DUOX1, DUOXA1, DYNC2LI1, EBF1, EDNRA, EFCAB10, EFNB3, ELF2, ELK3, ELMOD3, ELOVL5, EMB, ENKUR, ENTPD2, EPAS1, EPHA8, EPHB6, EPHX1, EPPIN, ETS1, ETV4, EVA1C, EVI2B, EXOC3L2, F13A1, FAM107B, FAM151A, FAM20A, FAM3D, FAM47A, FAN1, FBXL7, FCER1A, FCER2, FCHSD1, FCMR, FCRL1, FCRL2, FCRL3, FCRL5, FCRL6, FCRLA, FDCSP, FHL1, FHL2, FLT3LG, FMO2, FOLR2, FOXE3, FOXF1, FOXF2, FRG2C, FRMPD3, FRZB, FXYD1, FXYD5, GABRB1, GAPT, GAPVD1, GCG, GGT7, GHRL, GIMAP7, GLIS3, GNB3, GNG7, GNL1, GOLGA8A, GPD1L, GPR15, GPR160, GPR162, GPR176, GPR18, GPR183, GPX3, GRAP, GRK6, GSTA2, GSTA5, GSTM1, GSTM2, GSTM4, GTF3C5, GUCA2B, H2AB2, HACD4, HBA2, HBB, HBD, HCRT, HCRTR1, HDAC7, HGFAC, HHLA2, HLA-DOA, HLA-DOB, HLA-DPB1, HNF1A, HRG, HSPB6, HTR1B, HTR3A, HVCN1, ICAM3, IFNL1, IGFBP5, IGFL1, IGFN1, IGSF1, IKZF1, IL16, IL17A, IL23A, IL33, IL33R, IL9R, ILDR1, INPP4B, IQCK, IRAG2, IRF8, ISLR2, ITGA4, ITGBL1, ITIH1, JAM2, JAML, JCHAIN, KANK2, KANK3, KCNE1, KCNG1, KCNK12, KCNMB3, KCTD12, KCTD7, KDR, KIAA0408, KIF1C, KIR2DL4, KLF2, KLHDC7A, KLHL38, KLHL6, KLK10, KLRB1, KRT14, KRTAP10-10, KRTAP10-5, KRTAP11-1, KRTAP20-1, KRTAP4-7, KRTAP4-8, KRTAP5-7, KRTAP9-4, LAMA4, LAMB2, LANCL3, LASP1, LAT2, LBH, LBX2, LCN1, LDLRAD1, LDLRAD4, LHPP, LIMS2, LMO2, LMOD2, LOC730098, LPA, LRP11, LRRC23, LRRC46, LRRC49, LRRD1, LRRIQ3, LRRN3, LRTM3, LRTOMT, LTB, LY6G5C, LY9, LYL1, LYRM2, LYZL1, M1AP, MAB21L2, MAJIN, MAN2A2, MAP1A, MAP1LC3A, MAP4, MAP4K1, MAP6, MAPK9, MASP1, MATN2, MEF2C, MEIOB, MESP1, MFN2, MGAT1, MGLL, MGST1, MICOS10, MIIP, MINAR1, MME, MPEG1, MPL, MRGPRE, MRGPRF, MRTFB, MS4A1, MSLN, MSMB, MT1E, MTARC2, MTHFR, MTURN, MTX1, MUC1, MUC16, MUC3A, MUC5AC, MUC5B, MXRA7, MYBPH, MYCBPAP, MYL9, MYO1A, MYOF, NAV3, NCF1, NEIL1, NEURL1, NHLH2, NHSL2, NIBAN3, NLRP4, NPSR1, NR2C2, NR2F1, NRG4, NSD2, NT5C, NTSR1, NUCB2, NUMB, OBSCN, OGN, OLFML1, OLFML3, OPN1SW, OPN3, OR10A3, OR13H1, OR1L6, OR1N1, OR2AG2, OR2B2, OR2B6, OR2M7, OR3A3, OR4A5, OR4D6, OR51A7, OR51G2, OR52K2, OR8U1, OTOA, OTUD1, P2RX5, P2RY10, P2RY4, P4HTM, PAQR7, PARP15, PARVB, PASK, PAX5, PCDHA5, PCDHB5, PCDHGC3, PCNX1, PCOLCE, PCSK7, PECAM1, PFKFB2, PGA3, PGM5, PHACTR1, PHF13, PHLDB2, PIERCE1, PIGR, PIH1D2, PIK3CD, PIK3R6, PKD2L1, PKIG, PLAAT5, PLAGL1, PLCG2, PLD4, PLEKHS1, PLTP, PLXDC1, POLR1E, PON3, POU2F2, PPM1M, PPOX, PPY, PRAME, PRB4, PRCD, PRCP, PRDX5, PREX2, PRH2, PRKCB, PROM1, PRR21, PRR4, PRRG1, PRSS23, PRSS36, PRY2, PSORS1C1, PTCH2, PTGDS, PTGFR, PTPN18, PTPN6, PTPRC, PTPRCAP, QRICH2, RAB37, RABGAP1, RABL2A, RAC2, RAI1, RAI2, RALGPS2, RAMP3, RARG, RARRES2, RARS2, RASGRP2, RASGRP4, RBMS3, RBP1, RBP5, RBPMS, RCAN2, RCSD1, RDH10, RELA, RET, RFT1, RFX2, RGL1, RGS5, RHOF, RHOH, RHPN2, RIGI, RIIAD1, RIPOR2, RNASE4, RNF123, ROPN1L, RRAD, RSPH1, RSPH9, RUBCNL, RUNDC3A, RXFP3, S100P, S1PR1, S1PR4, SAMD4A, SASH3, SCGB1A1, SCIMP, SCN3A, SCRN1, SCRN2, SCUBE2, SELENBP1, SELENOP, SELL, SELP, SEMA3G, SEPTIN1, SEPTIN6, SERPINA9, SERPINB3, SERPINB4, SERPINB6, SERPINF1, SFMBT1, SHISA6, SHMT1, SHOX, SIGLEC5, SIRPB2, SIT1, SIX2, SLAMF6, SLC14A2, SLC1A7, SLC22A7, SLC25A42, SLC2A10, SLC30A3, SLC34A1, SLC34A2, SLC40A1, SLC44A2, SLC44A4, SLIT3, SLPI, SMAD9, SMCO1, SMOC2, SNTN, SNX29, SOX3, SP140, SPA17, SPACDR, SPARCL1, SPATA1, SPDEF, SPECC1, SPEF1, SPMIP6, SPRR2E, SRI, SRRM3, SSUH2, STEAP4, STX1B, SVEP1, SYN1, SYNE1, SYNGR1, SYT15, TAAR8, TAF1B, TAGLN, TCEA3, TCF15, TCF7, TCP10L, TCP11L1, TDRD1, TDRD10, TENT5A, TESPA1, TET1, TFAP4, TFF3, TGFBR2, TIMD4, TIMP3, TIPE1, TLR5, TLR9, TMA7, TMC8, TMCC2, TMCO2, TMCO6, TMEM14B, TMEM161A, TMEM190, TMEM204, TMEM231, TMEM236, TMEM37, TMEM44, TMEM53, TMEM71, TMPRSS2, TMPRSS7, TNFRSF11A, TNFRSF13C, TNFSF8, TNK2, TNNI1, TNR, TNS2, TPM2, TPPP3, TPTE2, TRAF3IP3, TRAF5, TRHR, TRIM6, TRPC6, TRPM5, TRPV5, TSNARE1, TSPAN1, TSPAN7, TSPAN8, TTC14, TTC28, TTLL9, TUBA4A, TUBB2A, TWIST2, TXNIP, UBXN11, UBXN8, UCMA, UCP2, UGT1A6, UGT2B10, UMODL1, USP26, VEGFB, VIM, VPREB3, VPS16, VPS52, VPS53, VSX1, VWA5A, VWF, WDFY4, WDR38, WDR54, WFDC2, WIPF3, YPEL3, YY2, ZBTB17, ZBTB3, ZC3H12D, ZC4H2, ZDHHC14, ZDHHC20, ZFP3, ZHX3, ZNF117, ZNF285, ZNF333, ZNF621, ZNF705G, ZNF75A, ZNF770, ZNF836
